Paper: PMC9684133
Gene lists read by software from the paper's tables and supplementary files (Rummagene). Names were converted to human gene symbols, whatever the organism studied; row order is not kept.

Column: 41467_2022_34702_MOESM4_ESM.xlsx-AS_event_intersection-Unnamed_6
Caption: PTBP1 knockdown, respectively (Fig. 5a). Given that PTBP1 was a suppressor of alternative splicing (AS)3**2**  Supplementary Data 2
Genes (432): AAR2, AASDH, ABCD4, ACACB, ACOT4, ACTB, ADAP2, ADGRG1, ADGRL1, AGTPBP1, AHNAK, AKAP12, ALDH3A1, ALDH3B2, ALDOC, ALG13, AMBRA1, AMPD3, ANAPC10, ANGEL2, ANKRD12, ANKRD26, ANKS3, ANKS6, AP3M2, APBA2, APIP, APOD, AQR, ARHGEF10L, ARID4A, ASH2L, ASRGL1, ASTL, ATOSB, ATP13A1, ATP1A1, ATP6AP1, ATXN7L2, B4GALT4, BACH1, BATF, BAX, BCAS1, BCL6, BCL9, BCORL1, BLM, BMAL1, BOLA2B, BRD9, BRF1, BTAF1, C15orf40, C1GALT1C1, C2CD2L, C5orf15, C6orf52, C9orf85, CACNB3, CALB1, CAPRIN2, CARD8, CASP14, CATSPERG, CCDC12, CCDC191, CCDC51, CCNJL, CCPG1, CCT3, CD24, CD63, CDADC1, CDC42BPB, CDCA7, CDIP1, CDK16, CDK17, CDK19, CDKN2AIP, CDYL2, CEP131, CEP76, CERT1, CFAP119, CFAP90, CHID1, CHST10, CHTF18, CLCN3, CMPK1, CNDP2, CNOT7, COBL, COBLL1, COMMD7, COPS7B, COX10, COX7A2, CPA3, CPS1, CREM, CTC1, CTNNB1, CXCL12, CYB561D2, CYBC1, CYP2J2, CYP46A1, CYP51A1, DACT3, DAPK2, DCAF6, DCLRE1B, DCLRE1C, DCP1B, DDX3X, DDX47, DEFB4A, DENND4B, DENND5B, DEPDC7, DFFB, DIMT1, DLGAP4, DLK2, DMXL2, DNAJA4, DNM1L, DPCD, DPH3, DSE, DTNBP1, EBI3, ECEL1, EGFR, EIF5A2, ELP2, ENO3, EOMES, EPDR1, EPOR, ESPN, ETFA, ETV5, FAM13A, FAM20B, FANCL, FAXDC2, FBH1, FBXL5, FBXW7, FDPS, FEZ1, FGD3, FKBP9, FLCN, FLII, FN1, FOS, FOXM1, FOXRED1, GABARAPL1, GAPVD1, GCH1, GEMIN4, GLIPR2, GMPR2, GNAS, GNB5, GNPDA1, GPAT4, GPR146, GPRC5B, GRAMD1A, GULP1, HAUS3, HERC4, HERPUD2, HES2, HESX1, HGH1, HIPK1, HMGB3, HNMT, HNRNPH3, HNRNPU, HPGD, HSBP1L1, HTRA2, IFI6, IFNGR2, IGFBPL1, IL17RA, ILKAP, IMPA2, ING4, INTS10, IQSEC2, IRF3, IRX5, ITGAM, KALRN, KAT2B, KIFC1, KMT2E, LARP4B, LATS1, LDHA, LGALS8, LRIG1, LRP6, MACF1, MAGED1, MAGT1, MAP2K3, MAP3K1, MAP3K20, MAP7D1, MAP9, MAPK15, MAPRE3, MCM5, MCM9, MDN1, MED15, MED28, MFN1, MGST2, MIER3, MKRN1, MLH1, MLH3, MLXIPL, MORN2, MPPE1, MRPL17, MSH6, MSI1, MTERF4, MTMR9, MYADM, NAA50, NAV2, NBPF15, NBPF19, NEBL, NECAP2, NEIL1, NEK11, NEMP2, NFKBIZ, NHSL1, NIT1, NKIRAS2, NNT, NPC1, NTAN1, NUMA1, NUP58, NUP93, OLFML3, OSBP, OXA1L, PAFAH2, PAG1, PAPLN, PAWR, PCK2, PDE4DIP, PDE6B, PDE9A, PDZD4, PEX1, PEX5, PFDN4, PGAP1, PGAP3, PGBD2, PGGT1B, PHB1, PHF1, PHF21A, PHF8, PHKA2, PIGB, PIGG, PIH1D1, PIK3R5, PIP5K1A, PKD2, PLA2G3, PLAGL2, PLD2, PLXNB3, POLG2, POMGNT1, PPP1R12A, PPP2R5E, PPP4R3B, PRC1, PRDM16, PRG4, PRKAG2, PRMT7, PSEN1, PSMB3, PSMC5, PSMG4, QKI, RAB30, RAB37, RALGAPA1, RANBP3, RBM26, RBM39, RCAN3, RCOR3, REPS1, RFXANK, RHBDF2, RHPN1, RIDA, RIMKLB, RNF111, RNF139, RNF220, RNPC3, RPE, RPF2, RPL26L1, RPL34, RTF2, RXRA, SAC3D1, SAPCD2, SDHA, SDR16C5, SEC16A, SEC61A1, SEMA4G, SET, SETD5, SETX, SFXN4, SH2D3A, SHQ1, SIAH2, SIRT3, SLC20A2, SLC25A20, SLC37A3, SLC38A7, SLC52A3, SLC61A1, SLC6A8, SLFN11, SLMAP, SLTM, SMAD1, SMYD2, SND1, SNRNP48, SORBS3, SPAG5, SPOUT1, SRD5A1, SRRD, SSBP3, STAM, STOX1, SUOX, SYNGR1, TAX1BP3, TBCEL, TCEANC, TDRKH, TEPSIN, THUMPD2, TIFA, TMEM106B, TMEM177, TMEM191C, TNFSF13, TNS1, TP73, TPP1, TRAF3, TRIB2, TRIOBP, TRMT61B, TSACC, TSSK3, TTC5, TXNL4A, TYK2, UBAC2, UBAP1, UBE2D3, UBR3, UBXN4, UGGT2, UIMC1, UNKL, USP14, USP3, UTP23, UTP4, UXS1, VDAC1, VIRMA, VPS33B, VSIG10, XRN1, ZBTB7A, ZCCHC9, ZDHHC7, ZFP1, ZFYVE19, ZKSCAN5, ZNF100, ZNF202, ZNF236, ZNF276, ZNF286A, ZNF329, ZNF407, ZNF607, ZNF681, ZNF7, ZNF875

Column: 41467_2022_34702_MOESM4_ESM.xlsx-AS_gene_intersection-AAR2
Caption: PTBP1 knockdown, respectively (Fig. 5a). Given that PTBP1 was a suppressor of alternative splicing (AS)3**2**  Supplementary Data 2
Genes (554): AASDH, ABCD4, ABCF1, ACAA1, ACACB, ACOT4, ACTB, ACTR5, ADAP2, ADGRG1, ADGRL1, ADIPOR1, AGTPBP1, AHNAK, AKAP12, ALDH3A1, ALDH3B2, ALDOC, ALG13, AMBRA1, AMPD3, AMT, ANAPC10, ANGEL2, ANKRD12, ANKRD13D, ANKRD26, ANKS3, ANKS6, AP3M2, APBA2, APIP, APOD, AQR, ARFGAP1, ARHGEF10, ARHGEF10L, ARID4A, ARNT, ARPC4, ARPC4-TTLL3, ASH2L, ASRGL1, ASTL, ATOSB, ATP13A1, ATP1A1, ATP6AP1, ATPAF2, ATXN10, ATXN7L2, B4GALT4, B9D1, BACC1, BACH1, BATF, BAX, BBC3, BCAS1, BCL6, BCL9, BCORL1, BLM, BMAL1, BOLA2B, BRD9, BRF1, BTAF1, C15orf40, C19orf33, C1GALT1C1, C2CD2L, C5orf15, C6orf52, C9orf85, CACNB3, CALB1, CAPRIN2, CARD8, CASP14, CATSPERG, CCDC12, CCDC191, CCDC51, CCNJL, CCPG1, CCT3, CD24, CD63, CDADC1, CDC42BPB, CDCA7, CDIP1, CDK16, CDK17, CDK19, CDKN2AIP, CDYL2, CENPN, CEP131, CEP76, CEP85, CERT1, CFAP119, CFAP90, CHID1, CHST10, CHTF18, CLCF1, CLCN3, CLN8, CMPK1, CNDP2, CNOT7, COBL, COBLL1, COMMD7, COPE, COPS7B, COX10, COX16, COX7A2, COX8A, CPA3, CPS1, CREM, CTC1, CTNNB1, CTSK, CXCL12, CYB561D2, CYB5R1, CYBC1, CYP27B1, CYP2J2, CYP46A1, CYP51A1, DACT3, DAPK2, DCAF6, DCLRE1B, DCLRE1C, DCP1B, DDX3X, DDX47, DEFB4A, DENND4B, DENND5B, DEPDC7, DFFB, DIMT1, DLGAP4, DLK2, DMXL2, DNAJA4, DNAJC25, DNAJC25-GNG10, DNM1L, DPCD, DPH3, DSE, DTNBP1, EBI3, ECEL1, EEF1AKMT3, EGFR, EIF5A2, ELP2, ENO3, EOMES, EPDR1, EPOR, ERCC8, ESPN, ETFA, ETV5, FAM13A, FAM20B, FANCL, FASTK, FAXDC2, FBH1, FBXL5, FBXL8, FBXW7, FDPS, FEZ1, FGD3, FKBP9, FLCN, FLII, FN1, FOS, FOXM1, FOXRED1, GABARAPL1, GAPVD1, GARNL3, GCDH, GCH1, GEMIN4, GLI4, GLIPR2, GMPR2, GNAS, GNB5, GNG10, GNPDA1, GPAT4, GPR146, GPRC5B, GRAMD1A, GRAMD2B, GRK2, GULP1, HAUS3, HERC4, HERPUD2, HES2, HESX1, HGH1, HIPK1, HMGB3, HNMT, HNRNPH3, HNRNPU, HOMER3, HPGD, HSBP1L1, HSF4, HSPA1A, HSPA1B, HTRA2, IFI6, IFNAR2, IFNGR2, IFT38, IGFBPL1, IL10RB, IL17RA, ILKAP, IMPA2, ING4, INO80B, INTS10, IQSEC2, IRF3, IRX5, ITGAM, KALRN, KAT2B, KIFC1, KMT2E, LARP4B, LATS1, LDHA, LGALS8, LIME1, LLPH, LRIG1, LRP6, LTB4R, LTB4R2, MACF1, MAGED1, MAGT1, MAP2K3, MAP3K1, MAP3K20, MAP7D1, MAP9, MAPK15, MAPRE3, MCM5, MCM9, MDN1, MED15, MED28, METTL1, MFN1, MGST2, MICOS10, MICOS10-NBL1, MIER3, MKRN1, MLH1, MLH3, MLXIPL, MORN2, MPPE1, MRPL17, MRPS24, MSH6, MSI1, MTERF4, MTMR9, MVB12A, MYADM, NAA50, NAA60, NAV2, NBL1, NBPF15, NBPF19, NBPF26, NBPF8, NEBL, NECAP2, NEIL1, NEK11, NEMP2, NFKBIZ, NHSL1, NICN1, NIT1, NKIRAS2, NNT, NOL3, NOL6, NOP9, NPC1, NPIPB3, NPIPB4, NSF, NTAN1, NUMA1, NUP58, NUP93, OLFML3, OSBP, OTUB1, OXA1L, P4HTM, PAFAH2, PAG1, PAPLN, PAWR, PCK2, PDE4DIP, PDE6B, PDE9A, PDZD4, PEX1, PEX5, PFDN4, PFKP, PGAP1, PGAP3, PGBD2, PGGT1B, PHB1, PHF1, PHF21A, PHF8, PHKA2, PIGB, PIGG, PIH1D1, PIK3R5, PIP5K1A, PKD2, PLA2G3, PLAGL2, PLD2, PLXNB3, POLD4, POLG2, POMGNT1, PPP1R12A, PPP2R5E, PPP4R3B, PRC1, PRDM16, PRG4, PRKAA1, PRKAG2, PRMT7, PRRC2B, PRSS53, PSEN1, PSMB3, PSMC5, PSMG4, QKI, RAB30, RAB37, RAD54L2, RALGAPA1, RANBP3, RBM26, RBM39, RCAN3, RCE1, RCOR3, REPS1, RFXANK, RHBDF2, RHPN1, RIDA, RIMKLB, RNASEK, RNF111, RNF139, RNF220, RNF43, RNPC3, RPE, RPF2, RPL10, RPL23A, RPL26L1, RPL34, RPL37, RTF2, RXRA, SAC3D1, SAPCD2, SDHA, SDR16C5, SEC16A, SEC61A1, SEMA3B, SEMA4G, SET, SETD5, SETX, SFXN4, SGSH, SH2D3A, SH3BGRL3, SHQ1, SIAH2, SIRT3, SLC20A2, SLC25A20, SLC25A29, SLC2A4RG, SLC37A3, SLC38A7, SLC49A4, SLC52A3, SLC61A1, SLC6A8, SLFN11, SLMAP, SLTM, SMAD1, SMYD2, SND1, SNRNP48, SNTB2, SNX14, SON, SORBS3, SP100, SPAG5, SPATA9, SPINT2, SPOUT1, SRD5A1, SRR, SRRD, SRSF4, SSBP3, STAM, STOX1, SUOX, SUPT4H1, SYNCRIP, SYNGR1, SYNJ2BP, SYNJ2BP-COX16, TAPBPL, TAX1BP3, TBCEL, TCEANC, TDRKH, TEPSIN, TEX264, THUMPD2, TIFA, TMBIM4, TMC6, TMEM106B, TMEM177, TMEM191C, TNFSF13, TNS1, TOMM40L, TONSL, TOP6BL, TP73, TPP1, TRAF3, TRIB2, TRIOBP, TRMT2A, TRMT61B, TSACC, TSFM, TSSK3, TTC33, TTC5, TTLL3, TUBA1C, TXNL4A, TYK2, UBAC2, UBAP1, UBE2D3, UBFD1, UBR3, UBXN4, UGGT2, UIMC1, UNKL, URGCP, URGCP-MRPS24, USP14, USP3, UTP23, UTP4, UXS1, VDAC1, VIRMA, VKORC1, VPS28, VPS33B, VPS4A, VSIG10, WBP1, WDR6, XRN1, YARS2, ZBTB7A, ZCCHC7, ZCCHC9, ZDHHC7, ZFP1, ZFP41, ZFYVE19, ZGPAT, ZKSCAN5, ZNF100, ZNF202, ZNF236, ZNF276, ZNF286A, ZNF329, ZNF407, ZNF607, ZNF681, ZNF7, ZNF875
